Paper: PMC9553981
Source: Rummagene, which extracts columns of genes from supplementary tables. Genes are given as human symbols even where the study used another organism, and not in the table's order.

Column: 41416_2022_1922_MOESM1_ESM.xlsx-Supplementary_data_2-Unnamed_6
Caption: still much work left to do until they can be utilised routinely by oncologists [**1**]  Supplementary Material
Genes (5): CACNA1A, OCA2, GC, ERMAP, F2
